Paper: PMC12441158
Source: Rummagene, which extracts columns of genes from supplementary tables. Genes are given as human symbols even where the study used another organism, and not in the table's order.

Column: 41467_2025_63725_MOESM6_ESM.xlsx-GABAergic-gene
Genes (70): ASIC4 AACS CELF3 ARFGEF3 IGLON5 CACNA1G ADAMTS18 KLHL3 LGI1 RTN2 UNCX ADARB2 PAX8 ABTB3 SUSD4 LEMD1 KCNN1 IGSF3 MRAS ESRRA SYT6 POU4F1 ANKRD55 IGSF21 RIPOR1 CNTN2 JAKMIP3 DOCK11 CSMD2 RAB40B CASP2 SLC22A17 CHST8 LPCAT4 GAD1 CATSPERG SPNS2 ABCA7 SYT5 TMEM63C GRIN1 ARHGAP20 MCTS1 B4GALNT3 STAC SLC6A5 RNF126 ERLEC1 IQSEC3 POLR3F ALG11 SWI5 P2RX3 SLC12A5 PRMT8 CAMSAP3 KLHL32 NEURL1 ST18 PLD5 LYRM9 PAX2 NRP2 LAMP5 ABCG1 ACTL6B FSTL4 SERINC2 CACNA2D3 ROBO3

Column: 41467_2025_63725_MOESM6_ESM.xlsx-Astrocyte-gene
Genes (79): PPP2R5A MCAM AQP4 BCAN BHLHE40 ID3 CALCRL NEIL3 MORN2 ADAMTS3 LRP2 PDGFRB CLSPN TNC ARAP2 SGO1 TFPI TRIM56 CD82 LYSMD2 IFI44L FGFR3 ZNF222 KIF18B SLC1A3 EFHD1 PRIMA1 ARHGAP11A DIPK1C MCM10 ADAMTS9 SERPINI2 VCAM1 RHCG RAD54L GHR HEPACAM TTC12 NCAPH PLIN5 ANKRD20A1 SLC15A2 XG APCDD1 MMP15 ASPM COL23A1 DZIP1L KIFC1 ATP1A2 CFAP100 AHNAK CDKN3 RHBDL2 ACSBG1 TEAD3 VWA3B ATP13A4 PLEKHF2 ACSF2 ALPL FBXO17 FAM107A GTSE1 ZFP36L2 DAAM2 CDC45 USP2 DRC3 KNL1 CD44 SLC12A4 CRB2 ENTREP1 MRPL23 RTKN2 WNT7B HEY1 MTARC2

Column: 41467_2025_63725_MOESM6_ESM.xlsx-Stem_and_Progenitor_cells-gene
Genes (77): NDE1 LRIG3 COL22A1 HEY2 LIN37 GNG5 PABPC5 ITGB5 GNB4 P2RY14 BDH2 TSHR MASTL MRPL58 C6orf118 NBPF14 RDH10 LRP2 FANK1 EFCC1 CFAP77 EPHB4 IGFL4 PALD1 TYW3 MCAM INHBB ARHGAP11A NDUFA7 LAP3 LAMA2 FAP MFGE8 FKBP10 DNAI1 DPPA4 CABCOCO1 DRC1 CENPH LIPG MDFIC FYCO1 CFAP43 UBTD1 TRAM2 FAM53A ZCRB1 CNGA3 RASGRP1 ACACB TOM1 C1orf54 PC HES1 E2F1 MASP1 EDA2R PRIMA1 ATOH8 SYNJ2 IFI44 VEPH1 NACC2 ODAD2 UBXN8 NOTCH1 CNBD2 SALL1 LFNG DHCR24 KITLG LRRC9 ZNF404 SALL4 MEF2B IRX1 COLGALT2

Column: 41467_2025_63725_MOESM6_ESM.xlsx-Glutamatergic-gene
Genes (31): MACO1 SOX11 GRIP1 NRG3 TSHZ2 TP53BP1 PTPRD PPFIA2 ANK3 SNCAIP KMT2C EIF4G2 LSAMP ABL2 MT-ATP6 ARIH1 ZFY YWHAE NRXN1 PRKACB ZSWIM5 MORF4L1 ST6GALNAC5 ZNF704 ROBO2 RBFOX1 ADGRL3 ZFPM2 RFX3 RUNX1T1 EEF1A1

Column: 41467_2025_63725_MOESM8_ESM.pdf-0-Gene
Genes (8): SLIT2 NCAM1 SLIT1 NRXN1 NRXN2 NRG1 NCAM2 NRG3
